Paper: PMC12324296
Gene lists read by software from the paper's tables and supplementary files (Rummagene). Names were converted to human gene symbols, whatever the organism studied; row order is not kept.

Column: media-2.xlsx-Table_S4_sig_genes-Supplementary_Table_4_list_of_176_significant_promoter_5mC_genes_and_109_significant_intragenic_5hmC_genes_q_0_01
Genes (176): ACSF3 ADNP AIFM1 ALX3 AOC1 APRT ARHGAP45 ARHGEF17 ARSH ATAD3A ATF3 BCAR1 BEND6 C12orf43 CABP2 CBY3 CCNH CCNP CD74 CDC14B CDR2 CFHR2 CLIC2 COL6A6 CRTC1 CST11 CXorf51A DDO DEFB119 DOK1 DPY19L1 DRC11L DSC3 DYNC1LI2 DYRK2 E4F1 EFHD1 EHMT1 EPB41L1 ERBIN ESPNL FAM174B FBXO43 FLAD1 FOXP1 FOXP2 GAGE1 GLI3 GNG2 GRB10 HAUS5 HMOX2 HSH2D IFNGR2 IL1R2 IL3 IL6R INF2 ITPRID1 IVL KCNIP1 KIR2DL1 KLHL40 KRT27 KRTAP5-4 LEFTY2 LGR6 LHX3 LIMD2 LIPH LOXL3 LRRC26 LRRC52 LRRC73 LRRFIP1 LSM8 MACROD1 MAPK8IP3 MARS1 MID1 MIF MKLN1 MMP13 MPZ MRTFB MS4A12 MSANTD1 MT1B NBPF1 NCR2 NDRG3 NEUROG1 NKTR NMRAL1 NOX4 NPIPB4 NPL NQO1 NUP205 ODAD4 OR14K1 OR2B11 OR5L2 P2RY6 PCDHA9 PCDHGA9 PCF11 PDE4DIP PDPK1 PDZD4 PER3 PERM1 PHOX2A PLIN5 PMM2 POF1B POR POU6F2 PPDPFL PPP1R3F PRELP PSEN2 PTPRR RAD54B RASGEF1C RASSF5 RBM47 RBMS1 REC8 REG1B RELL1 REPIN1 RHBDL3 RHOBTB1 RSBN1L SETDB1 SFTPA2 SGPP1 SHF SLC16A4 SLC39A2 SLFN13 SORCS1 SOST SPECC1 SSTR5 SULT1A3 SULT6B1 SVOPL SYCE1 SYTL3 TAF11L7 TAX1BP1 TCAP TCIRG1 TH TMEM225B TMEM275 TMX2 TRIM43 TRPC3 TRPV1 TRPV4 TTLL4 TUB TUBB8 UGT1A7 UPK3B UPP2 USH2A USP17L23 WASF2 ZBTB33 ZKSCAN1 ZNF7 ZPBP2

Column: media-2.xlsx-Table_S4_sig_genes-Unnamed_1
Genes (105): ADAMTS2 ADCY9 ADK ADRA1B AGO2 ATXN1 AUTS2 BACH1 BNIP3L BRD1 CACNB2 CCDC62 CCSER1 CDYL CFDP1 CREB5 CRTC3 CRYGN CTSH DAB2IP DDI2 DHRS3 DISP1 DLG2 DST DTD1 EVL EYA2 EYS FARP1 FMN2 FOCAD FRMD4A GNAQ GNG12 GRB2 GRIA1 GRID1 GSE1 GTF2I HDAC9 HIP1 HIPK2 IFITM1 IL21R KBTBD2 KCNB1 KCNQ1 KDM3B KDM4B KSR1 LDLRAD4 LHFPL2 LRRC32 MAP4K4 MAPK1 MARK4 MKLN1 MME MOK MPRIP MSI2 MTDH MTMR3 MYH10 NBPF1 NCOA3 NFIA NPIPB13 PARL PARN PBX1 PITPNC1 PLA2G6 PLCB1 PLCG2 PLG PRKCE PRKD1 RALB RAPGEF1 RBFOX1 RBFOX2 RDX RHOBTB1 RTN3 RUNX1 SASH1 SEMA6D SH3RF3 SLC45A4 SNX29 SPTY2D1 STAG1 STK24 STX8 SYN3 TENT4A TMEM123 TPST1 TRIO TWIST2 TYK2 XPO6 ZBTB20

Column: media-2.xlsx-Table_S9-10_EGFR__comp-Supplementary_Table_8_Potential_5mC_methylated_markers_genes_in_the_promoter_region_between_EGFR_vs_EGFR-_NSCLC_patients
Genes (11): ARAP1 ATAD3A CD24 DNMT3A GSTP1 HIP1 ITGB4 NECTIN4 S100A2 SACK1A WWOX
